Paper: PMC5036535
Gene lists read by software from the paper's tables and supplementary files (Rummagene). Names were converted to human gene symbols, whatever the organism studied; row order is not kept.

Column: srep32960.nxml--Unnamed_0
Caption: conducted a qPCR-array. The array revealed a large number of genes to be affected (**Table 2**)  Neuronal differentiation qPCR-array of HMGB4 shRNA -infected NTERA-2 cl. D1 cellsDOWNREGULATEDMBPFABP7SLC32A1HMGB4NR4A2NCAM1GFAPCNPUNREGULATEDS100BPAX6GAD2FOXG1OLIG2NKX2-2SLC1A2SLC1A3EMX1UPREGULATED
Genes (17): SLC1A3, SLC32A1, SLC1A2, NR4A2, PAX6, FOXG1, NKX2-2, FABP7, GFAP, NCAM1, CNP, EMX1, HMGB4, MBP, OLIG2, GAD2, S100B

Column: srep32960-s2.xls-HMGB-EGFP_sorted-GeneName
Caption: Supplementary Information
Genes (524): MIDN, GPR39, TFPI, ATP8B4, CRABP2, NKX2-1, STXBP6, NUTF2, LRRC34, SV2A, FOXP2, TMEM47, ADSS2, TNNC2, CDKL5, SOX21, KHDC4, SAGE1, HSPB8, IFITM2, PGGT1B, CTSO, LONRF2, GJA1, MYCN, NLGN1, CDH12, RPL36A, ARHGAP18, MAP1LC3C, FBXL4, HLA-DPA1, EFNA3, FLRT3, EFCAB6, CYP2E1, GABRB3, ZSCAN16, SPIN1, KCNN2, CXCL9, GDF15, OLFM1, SEPTIN3, SH3RF2, PAQR5, SYNRG, PCDHA8, DDR2, CYBRD1, PTX3, TOGARAM2, DNAJC15, CCDC27, FRMPD1, CYFIP2, PSEN2, ETV5, WNT3A, VSTM4, ALCAM, RALGAPA1, ATF7IP2, MYC, SORBS1, CIRBP, NHSL1, DOK5, JAG2, PPP2R2C, MDM2, CCKBR, GPCPD1, PLK2, ELF4, KCNJ2, NTPCR, CAV1, USP44, VCX3A, RASL10A, TMEM63A, LDAF1, SPATA18, DUSP19, TRPM6, CIB4, ATP2B4, RHO, PCDHB11, RORB, C1orf216, EPHB1, TLCD1, WSCD1, IHO1, HLA-DOA, TAOK1, H2BC26, TES, TRIM6, CXCL12, GNE, IL11, ATP6V1G2, TMEM209, ANXA2, SNAI1, MID1, PCDH8, WNK2, DPYSL4, PCP4, HENMT1, RTL9, S100P, TCEAL7, PPP1R14A, NTF3, LCORL, VXN, CRIP2, RAB9A, TSHZ2, FRG2, THEM4, PRDM2, CTSE, KLF6, KRT8, PTPRE, MAGED2, STAT6, SLC30A1, SESN1, FBXL16, B3GALNT2, APOB, CDKN2C, RPRM, SKIDA1, ARHGAP22, ZFP2, FAM133A, ENAH, EPDR1, RIOX1, BDH1, AKR1C1, GUK1, IL17A, FOXD4, CDC42BPA, ST8SIA4, GATA4, FUT6, ZNF488, LAMA1, ITGB1BP2, C1orf74, NME9, DIRAS3, MRPL55, SEMA3A, GABRQ, ERICH6, LAMA3, ARHGAP20, PRKCH, TMT1A, SPATA2, FHOD3, SOX9, ZNF114, NFASC, GNAO1, PNMA6A, XKR6, CD6, CSRNP3, GDF6, TMOD3, CXCL8, ERRFI1, UST, EXO1, SLC16A14, MBD5, CNNM1, KLHL9, MYO1G, NXPH4, TEAD2, PRAMEF8, CDA, ATP6V1E2, EDA, ZNF492, LIF, ZNF799, COL1A2, DLC1, CPS1, C5orf52, RSPO3, ZXDC, H2AC19, ARC, TXK, TMEM100, FOXA1, LARP6, FHIP1A, TNMD, IGF1, ADAP2, FDXR, PPARGC1A, THBD, SETMAR, LAMA4, SERPINB7, LYG2, RIPPLY3, CCSAP, MAGEC2, SLC31A1, JCAD, KHDC1, H2AC7, SDE2, CEBPD, SEPTIN6, ZFX, PHLDA3, CDKN2A, CEL, SANBR, CDKN2B, VCX2, H2AP, H1-2, CMTR2, RAB36, CKMT1A, C8orf48, MEIG1, PCNT, CFAP95, NAALAD2, SORBS2, NBEA, TRIM25, SPINT2, MAPKBP1, ZNF700, CT47B1, OGFOD3, TRH, BACE2, DDB2, ARF1, TMEM31, BOLA1, S100A6, H2AC8, TRIM49, NRG2, NUCB2, TANC2, ZNF563, KCNJ8, ZNF426, PRKACB, DRAM1, SLC22A1, PKN1, LEPR, SYTL5, ZSCAN18, TGFB3, IL18, DNM3, TRIM7, HECW2, ENTREP1, PLK3, H2AJ, DLG3, CHD5, PCNX2, BACE1, ABCC2, TBL1Y, MOXD1, MRPS17, NPFFR2, SPP1, C1orf226, MTAP, LGR4, ZSWIM5, TBC1D32, SLC25A35, H3C4, EPHX1, ELL3, ACVR1C, PYCR2, SCD5, MLLT6, LYRM9, IL36RN, SLITRK4, CYP4V2, RAB6B, CYP2U1, SMIM14, PPP1R1A, AIFM2, ABL2, CCDC34, SPOPL, COL4A6, SP140, PTH1R, RGS4, BLTP1, INPP5D, TNIK, SYTL4, ETS1, CT45A5, H2AC4, KATNAL2, VPS29, FLVCR1, LRRC75B, FOXP4, CD40, HAUS6, DHRS2, FBN1, BMX, EGR1, PITHD1, LIN9, LDAH, CRMP1, SNX5, DMD, DCLK2, DACT1, MOB3B, RFC3, MAGEC1, MYEF2, GRK4, IBA57, MRPL43, BBC3, TSPAN6, KCNS3, IFNLR1, ACTA2, ITGA11, ELMO1, DNAJA1, FAT4, HLA-DMA, CAMSAP1, TRIM2, PRIMA1, L3MBTL4, ATP6V0D2, FMN2, ARMCX6, ZFPM2, NOL4, TNFRSF8, KCNE4, ADCY7, CDH1, NGFR, CTBP1, CALML6, ZFR2, CCDC88A, NACAD, CDKN1A, SGCA, SFN, GPX8, APOE, SPOCK1, DQX1, PLIN2, EHD2, DYNLT2, CCND1, FOCAD, CFHR4, TNFRSF19, FGF11, IRAG1, JMJD1C, B4GALT1, ROR2, AUTS2, DUSP23, ST6GAL1, LHX4, SULF1, LRCH2, MEGF10, ASPM, KCNA7, COQ8A, PCDH10, TAL1, MTARC1, SLC60A1, DBNDD2, YLPM1, CFAP43, SERPING1, SLCO5A1, TSSK4, DIS3L, DMRT3, RPS27L, HPSE, C1S, DGKE, CDON, INHBB, MASP1, ZNF385B, FAM120C, S1PR1, FZD10, LST1, RNASE6, STMN2, PUDP, RUNX1, FBLIM1, UBXN2A, MELK, WIPI1, ADHFE1, ASCC3, ACTR3C, TIPE3, PLK5, ALDH1A3, LMCD1, H2AC25, TTC13, SPARC, FAS, EN1, COL6A1, LIMCH1, AXIN2, SLC2A5, CHST8, C1orf162, PMFBP1, TMEM150A, CAAP1, PATZ1, RCOR3, DST, BTG2, RNASE4, BCLAF1, MAGEB2, INSYN1, H2AC21, TMEM184A, B3GALT4, CSDC2, TRPM3, ZDHHC14, PLEKHG1, KLHL41, BIK, SCG3, LRRC39, PKIB, AQP5, GPR37, FOS, SRPX2, EMP1, JMJD4, RIGI, EBF1, NCF2, PLAA, H6PD, ZNF711, BCL2L11, FAM43B, GOLGA8A, IGFBPL1, BMP5, ACTG2, CA8, PHF11, FAM50B, IGFBP5, LOX, QKI, MLLT3, C4orf17, SLCO2A1, TPK1, IGFBP7, TSPAN11, MMRN1, TNFRSF10B, TAP1
